Paper: PMC7306587
Gene lists read by software from the paper's tables and supplementary files (Rummagene). Names were converted to human gene symbols, whatever the organism studied; row order is not kept.

Column: mmc3.xlsx-Table_S5-Unnamed_1
Caption: Table S5. Differentially Expressed Genes (DEGs) Between H-MD and L-MD Subtypes, Related to Figure 2E
Genes (190): NR1I3, ACSM2A, COL1A2, NDUFB1, BHMT, EVA1A, S100A11, DHRS4L2, PTPRF, TTR, ANXA10, SERPINC1, AZGP1, GNMT, FTCD, IGFBP2, CLDN1, CYP4A11, MBOAT1, SLC27A5, ADH4, TMEM256, ACMSD, APOA5, ADH1B, SFRP5, CXCL8, RBP7, AKR1C4, GSTA1, GCDH, HINT2, DDR1, GCGR, THBS1, CFHR3, TUBA1B, UGT2A3, MT1A, SFN, HSPG2, SAA2-SAA4, SPP2, CFHR4, LECT2, LDHD, HIF1A, ALDH1L1, TTC36, DCXR, MT-ATP8, KCNJ8, F9, MAT2A, APP, RBP5, C6, MYH9, HP, RAMP1, CDO1, ITGB1, PCK1, LAMC1, COL1A1, DNASE1L3, HBA2, SEC14L2, SAA1, QDPR, RIDA, LYZ, HPD, CTH, PON1, CCL16, SPINT1, SULT2A1, APOC3, GPT, OR2I1, NUDT8, ETNPPL, MST1, SAA4, IGSF23, SLC10A1, AGXT, MASP2, GADD45G, FXYD1, SOX4, HGD, ADAM9, SLC22A1, CLDN4, ASPDH, PROZ, GLTPD2, FLNA, CPS1, ICAM1, SLC13A5, ITGAV, MMAB, MT1X, RTP3, ADH1A, CLDN14, SLC25A47, PCBP1, EHF, AGRN, GLYAT, SSX1, MT-ND4L, INHBC, RNASE4, GLYATL1, MGMT, HKDC1, LUM, QSOX1, F12, ATP1A1, APOA2, PET100, CXCL1, MMP7, HMGN4, MFSD2A, NDUFA13, COL3A1, HPR, RDH16, SLC6A12, TM7SF2, SEC24C, LCAT, CYP1A1, IER3, CD24, COL4A1, LGALS4, HJV, CYP4A22, B4GALT5, TRIM55, FABP4, GSTZ1, APOM, NAA38, HGFAC, APOC1, SPP1, SOX9, AKR1B10, UBD, SDS, B3GNT3, TM6SF2, PKM, EPCAM, SLC27A2, ANXA5, FGFR2, TM4SF5, APOA1, UQCC5, MOGAT2, FN1, TOP2A, KRT19, SERPINE1, PFKFB3, ANG, PHYHD1, TAT, ATP5PO, ACSM2B, CYP8B1, CCL20, MRPL54, CA5A, MMP14, PRODH2, SDSL, GCAT, SMARCC2, DSG2
